Paper: PMC9050427
Gene lists read by software from the paper's tables and supplementary files (Rummagene). Names were converted to human gene symbols, whatever the organism studied; row order is not kept.

Column: RA-010-D0RA00676A.nxml--Unnamed_0
Caption: lengths around the Cr ions Cr–N were 2.020 Å and 2.208 Å (R-factor; 1.37%, **Table 1**)  Coordination distances of polyCr around the Cr ionN1N2C1C2C3C4C5C6C7C8
Genes (6): C4A C6 C5 C3 C7 C2
